Paper: PMC11300865
Gene lists read by software from the paper's tables and supplementary files (Rummagene). Names were converted to human gene symbols, whatever the organism studied; row order is not kept.

Column: 41598_2024_Article_69162.nxml-Table_1-Unnamed_0
Genes (8): IL2 IL10 IL18 IL5 CCL2 IL6 IL4 IL13
